Paper: PMC5940770 (part 14 of 49)
Gene lists read by software from the paper's tables and supplementary files (Rummagene). Names were converted to human gene symbols, whatever the organism studied; row order is not kept.

Column: 41598_2018_25357_MOESM4_ESM.xlsx-Pathway_database-Unnamed_40
Caption: we queried the induced DE genes in the MSigDB database32. Nine of the top 1**5**  Supplementary table 5
Genes (824): ATP2A3 CABLES1 SEC61B RPL15 H4C14 ASB12 ING4 BCL6 IL9R CHRNA3 F2RL3 CDS1 INHA CHST1 SST YBX3 CCT8 GLI1 UPK1A TP53 KIF4A FGD6 CLK2 MAPK10 CDC14A PIP5K1C GET3 MFN2 CRK LPCAT3 GAMT TCEA1 COL7A1 DAG1 CTSZ PRKCA CALR EMD STK26 RPS6KA5 CDK6 CCL16 USP13 CDC42EP2 KRT9 SUV39H2 KLF7 GNGT1 GNG5 CLN6 SCIN ATG12 APOA1 DEFB130A RPL17 LEFTY2 NRAS LSM4 WARS2 RENBP PRKAR2B CDKL5 NME1 GALR3 RSF1 FBXO5 STX2 PSMD12 EMCN APC FASLG ARNT2 GCDH DYNC1I1 DSPP OBSCN MAP3K11 RAB14 SNW1 HSPA9 YWHAG CRB3 CARTPT PHYH POLR2L SNX6 AMOT KRT14 ADCY3 CDC23 FOXO1 BCL2L10 JAG2 CDC25B BST2 MAS1 ADAM23 MOGS ZW10 ATP2B3 EIF3A GRM7 THBS4 SERPINE1 HSPA4 APEX1 SNRPC CETP COPG2 KCNQ5 ALDH9A1 COG3 KIF22 HLA-DRB3 PTPN7 CDC42 CAMK2B LGALS12 FGD2 PSMD5 AKT1 DDX25 KCNK17 POT1 PSMA7 CDH1 GTF3C3 GCNT4 STC2 PAK6 CXCL1 CACNA1E PRPF31 AS3MT MMP8 SMPD2 NLK NFATC2 PDIA5 CXCL9 STAT5B SELENOS PLD1 GPAT4 SERPINF1 H3C7 IL3 CCR3 PSMC5 LIN37 INCENP ATP1A4 CDIP1 DOCK4 PPP2R1A HSD3B1 UGT1A6 RPA1 GLI2 DRAP1 PSMD7 FDX1 UGCG NLRP2 VHL LAX1 CDKN1A MAP3K1 PSMD14 ADGRB3 ATP2A1 OR10G9 LST1 MED6 UBE2E2 FOXE1 CFL1 FKBP14 PAPSS1 CLOCK CDC20 C1QB POLR1D CCR7 CMKLR1 MYD88 KCNH1 RRAGB CSNK2A2 EVL PBX4 UNC5C RDH10 HACL1 ENPP3 MST1R CBLN1 LPAR1 TRADD GSPT2 KCNA6 PDGFB LILRB2 KPTN TRAF6 BRSK2 APOBEC3F H3C2 PTPRG FOXN3 CHD3 DSC3 NCBP1 KRT15 PTPN18 CD37 HMGA1 RASGRP4 KLRD1 USP8 LAMA2 SDHB LATS2 CHSY3 CCR2 GABARAP PIGH SLC7A5 IRAK2 PIK3R5 EXOSC9 ITPR1 PROK2 TAB2 CSK HBG2 IL7 VWF SKIL SET TFPI GNG8 SLC6A9 NFATC3 CLCN5 FLNB SLC25A6 SLC7A6 CIDEA IRAK1 ATP2B2 POR LTBR MYBBP1A CBLB CTDNEP1 ITGB7 ARHGEF10L SOS1 PDPK1 LMAN1 CAMK4 GSTP1 ASMTL SLIT2 ERCC1 PRDX6 LRRC4C CAPG PSMB8 GEMIN2 UGT2A3 RERE BTC ENTPD8 CDK1 PRSS36 RP1 NOS3 SRSF9 MAPK1 CLASP1 CNOT8 UBE3C CERT1 GSR CYP2D6 SHH HDAC5 ARPC1B MSH6 HLA-DRB1 NOTCH2 SEH1L IL12B IDH1 LDB1 CDKN2AIP MGST1 PDIA4 SEMA3B ME1 PDK1 NANP PSEN2 CPT1B COX8C SRGN CNGA3 PSMB9 COX6A1 CCL2 BBC3 CACNA1B COX6A2 IRAG1 CHST6 COL6A3 BLOC1S3 ATR NELFE KCNG2 DOP1B CASQ1 CHRNA2 SNRPF NDUFAB1 RPS15A HSP90B1 ATP8B1 PACSIN3 SGMS2 MARCKS NEK2 CDKN1C LGMN IRF8 MYLIP CERK ARHGEF1 TTN SLC7A10 TAF6 REV3L EVC MAPRE1 PSMC1 NDE1 PSMD2 CTBP1 KRAS BCAR1 PIP4K2B MDM2 ATP6V1F ITGB1 UBE2C IRF3 ERP29 FCER2 H2BC11 UGGT2 SFTPD EIF5 TAOK3 CCL22 GNG7 METAP2 CIAPIN1 PPP1CB PLA2G4B MINPP1 OR10X1 ACOT7 FZD3 DYNC1I2 HDAC9 TRPC5 FGF7 H4C3 FBL CDK11B TUBA1C PRKAR2A LUM NPY SIAH2 VAPB GTF2H1 ITGB3 ARHGEF18 PIGV MAP3K12 TSC1 SLC7A11 CALCA MAPKAPK2 CRIPTO DNAL4 CHRNB3 CD9 TAS1R2 RRAGC ITGA3 HMGB1 UGT2B7 CRYGD ARAP3 PPP3CC CCR5 APOM GNAI1 CDC37 MRE11 PSMC4 CETN1 CBY1 ATP5IF1 PDE6B BFAR DNAJA1 PSMA8 MAF NDUFS3 ERCC6 NFAM1 SNRPD1 CD68 SLC26A7 RHOB CYSLTR1 IL27 RAB11B TYMP ERBIN RPL29 GNB1 SLC19A1 UGT1A10 CCDC88A PTEN KCNA3 CDC27 PABPC4 B4GALT1 CLDN23 DLST LCK CLDN3 GNAS CCL7 MMP10 CHRM3 ATP2B1 KCNJ11 PSMD13 ORC1 BCL2L2 BET1 TIAM1 MAP2K4 ANXA2 TJP2 NAP1L2 MUL1 SNAP23 NFS1 NUMA1 GNGT2 RPS3A KCND1 COL8A1 IMPDH2 IFNA7 PPARG CRISPLD2 GABRA5 DRD1 FYN EPM2A PSMD4 ADRA2A CHRNB4 EMP1 H1-7 MAP3K9 PSMC2 CALM3 CCL11 TLK2 BPTF ASB5 CCK NINL MED27 FLG PSMA5 PRIM2 RELA BCL3 DRD4 PRG3 TOR1A SYK FZR1 UBE2N MUC15 EDNRA CD28 PLA2G12B DKC1 CANX DYRK2 PI4KA PICK1 PRSS1 LSM2 TLR8 IL5 KIF15 MGAM RFC3 NUP153 DSN1 WARS1 MT-ND1 RPL37A LPL DGKB ETFA QSOX1 CALCR BABAM2 NRXN1 GLP1R DSG1 MAP3K10 PAIP1 NUP85 BMPR1A STAT1 SNAPIN H2AC19 ITLN1 CYP2U1 KLB CXCR4 IL1B MAG PPARA STMN1 ALDH5A1 DNAI1 MPO BMP7 NUP37 FDPS ADCY9 CHRNA7 PLXNA1 MAP4K5 NDUFA6 CCL20 CLDN20 PARD3 PRKCE GSTM1 C1GALT1C1 ST8SIA4 CHST5 TLN1 SLC17A7 SMAD3 HK1 STS COL5A3 PRKCH RAB22A FGF22 MEN1 SCNN1G CXCR2 COPZ1 RAF1 CCNA2 EP300 ACR MAPK7 CDA UBE2E1 INHBA GRK5 SERTAD3 TAS2R4 LAT CD27 CDK5RAP2 CHPT1 PSMB5 PTPN22 CLCN1 DBF4 BRIP1 KCNJ1 ATP5MC2 HACD3 REXO2 ATXN1 BLOC1S6 CCNT1 PRKAR1A PIK3CD EDF1 FGF5 JAM3 ARHGEF4 RPS2 SIT1 RPS6KA6 OXSM IFNA4 CLP1 GAA NUMBL LPIN3 CXCL5 ACVR1C NEU1 SRP68 GAB1 ITGB2 RPL3L TRMT11 CAPS TAPBP EID2 PIF1 SH2D3A SRC CDC25C AURKC CHMP4C PGAM2 BAK1 CCNC PSMB6 SLA CNTN2 NPTN MEFV LIG1 CCR1 MALT1 H2AC18 MTHFD2 DLX3 PLAT CDO1 EBI3 TUFM IFNW1 GNB5 IDS NMUR1 MCEE VPS9D1 ECD SLC7A2 ARID4A PSMD3 KIF20B EXOC8 ADRB1 RASA3 BRCA1 PKLR RTN4RL1 CCL3L1 COX18 OSGIN1 CNN2 HNRNPC PURA FAM153A HPGD PAICS CYP4F11 PCNA FUT5 CHD1 AKR1C1 CHMP1A BUD31 SLA2 AMFR CXCL11 MED16 RINT1 ITGAL KCNS1 HPRT1 PDCD1 CELF1 MINK1 MAP7 HK3 ADGRG1 ERN2 FUT8 RPL22 PPP2R3B IGFBP3 ALDH8A1 MAPKAPK3 GLRA2 ANKH PIK3R1 RANBP2 SETX BAIAP3 H3C1 IRAK4 MAP2K2 GK CALML5 CEBPA CRISP3 ENO2 CORT GADD45G CTDSP2 CHM THBS1 SUMO1 PSEN1 RALBP1 ALG5 FBXO7 GMFG ADCY7 MNAT1 PDGFRA CXCL2 SLC6A6 ATG4A BCOR TUBA1B UBE2K GOT2 H3C6 RFC4 SLBP INHBE SMARCE1 SLC11A2 MCHR1 IKBKB LTBP2 GATB TFDP1 IVNS1ABP EREG CYP4F2 KCNMB2 F10 NNT COPG1 PDPN IFNB1 SLC2A4 CD164 LYN RIPPLY2 CDK7 PLA2G10 EDN2 TNNI2 GLRX2 CCKBR BACE2 GRK2 IRS1 PNP NFE2 GCLC EIF3C CIDEB FBXW7 ITGA5 CALM1 F2 H2BC17 CUL5 RPA2 ABCG4 TIMM17B BMPR1B MADD CREBZF PRSS2 EPGN NAT1 MAGOH ATRX DNAH9 H2AJ STEAP2 RARA RYK DHCR7 NOTCH4 SYCP1 ARHGDIA FGF9 H4C9 CLDN7 CXCL8 CLASP2 DSP PEX16 PIK3CG IRF5 ORC3 WNT10B

Column: 41598_2018_25357_MOESM4_ESM.xlsx-Pathway_database-Unnamed_41
Caption: we queried the induced DE genes in the MSigDB database32. Nine of the top 1**5**  Supplementary table 5
Genes (805): PTBP1 PIM1 ZACN CCR2 INHBA NUP43 PLEKHG2 CDKL5 DNAJC1 GNAI1 LAT2 PPP2R1B SNX2 CRYM CDKL2 GK2 FHIT OFD1 RDH11 PSMB9 PPP5C DSPP VIM NAA10 CELA3A SLC7A8 EDN3 RPL11 E2F1 BTK LSM2 TLR2 FOXF1 MAPK11 CHEK2 FCGR1A CCL8 MIOX FGF2 EIF5A HDAC6 MAPK3 ADRA2B DGKD MADCAM1 ASB6 AURKAIP1 MPV17 UGT1A3 PSMC5 PSMA6 PSMB6 TIAM2 CCR3 CDC34 TRH LAMA3 FOXL2 BAIAP3 NFATC3 ACVR2A PRKCG SLC7A1 CLCNKA GEMIN2 FAM153A FOXO4 CLDN4 PDHB ACTA1 SH2D3C POLR3A NAP1L3 CCKAR IDUA RAP1A PSMD5 PSMD8 UNC5D CD40 IFNA8 WARS2 APAF1 H3C8 NEU1 GLRB CLEC7A BID NDUFS4 KCNS2 RPA3 BLZF1 CFH ARHGEF2 ITGAM MAP3K11 CXCL6 KCNAB1 F2R TAF9 PLCG1 IDH3B HSPA5 CD27 SLC2A5 SLC7A5 DNAI2 KCNA4 WNT11 DEFB131A SOST CRISP3 FGFR1 GLP2R COIL GFUS KCNH2 PSMB7 ADCYAP1R1 GNAI2 PRKCQ SMAD2 NLRP3 ATP5MC3 BUB1B ARPC2 NFATC4 KRT16 GLI2 SRRM1 STAM GPS1 CDC42EP5 CDK2 OPCML CHUK ITGA6 PAK2 CNGB1 H3C2 COL8A1 CHD4 CHRM5 RAD17 BRD7 RASA1 FGF6 GMNN NPM1 LCK ETFA PRSS3 NDC1 CSNK2B MIS12 ARHGEF6 CYP4F12 BTC CAV1 MALT1 PSMC3 CALCRL PRKCB GLIS1 CAMKK2 PICK1 UGT2B10 IFNA7 TPP1 EDF1 TLR9 TRAF7 PEX26 FKBP1A PDIA6 STAT2 ATG4B PSMB1 FOXP3 CBY1 RANGAP1 RAC1 MGST2 RAD23B ELOC PSMA8 RFC4 CCS PIGK HMGB2 PHLPP1 GCA IRAG2 KIR2DL1 CSGALNACT1 HSD3B7 NMUR2 MAP4K1 NCBP1 ARHGDIB PIPOX RNH1 COPG2 MAPK1 DYNLL1 GMPR KRT19 PSMD6 FUT6 ATP2B1 ADAM29 CCL4 PPARA ACOT8 AMOT IL7R PI4KB PSMC2 GNG7 RPA2 BAX IDH2 CRH SLA2 GTF2A1 CARTPT GHRL SMURF1 AKR1C4 ARID5A API5 LSP1 TRAF2 PTPN3 LSM6 BCOR TMED2 H2AC20 EDNRB IMPDH1 TIMM23 GNA11 SPON2 H4C15 RUNX1 MBOAT1 SMAD3 RFC5 UBB CHST11 LIG3 MECOM MSH2 CDKN1B NCBP2 HAAO PRKAR1B RICTOR MAPT PIK3CA CD80 TYMS HTRA2 LSM5 IRF7 MAP3K7 CD1D UBE2N EXT1 COPZ1 SIGIRR NDST1 DUSP11 ARF6 PLD2 LMAN2L PKM YWHAH MRGPRX2 RER1 COL8A2 NR3C1 CHD2 DPH3 CLCN2 CPT2 LDB1 CD276 SLC19A2 CACNA1C CDC20 GNG8 ATP2B4 CBLB PF4 MC2R PA2G4 DBF4 CDH1 SLC10A6 ALG1 TEK KIF25 SELENOP CCL20 MAPKAPK3 CCND3 NRCAM IFNL1 COG7 IFT57 EGFR NUP160 CAMK2D RAB5B DAPK1 CYBA PLA2G1B EIF2B1 H1-1 SLC7A4 CEPT1 SOCS5 DNAJB1 ALB PDGFRA CDK9 BMAL1 CHAF1A EIF3B CCR10 RPL4 PRKAR2B MED1 CPNE3 H4C4 NDUFA7 EZR PTPN2 PHF5A IL31RA PITPNM1 PPP3R1 MXD4 CALML6 CFTR PLXNA2 SOAT1 FECH EGF TEC TAS1R3 CTBP1 STAT3 NPY KRAS KIF22 KCNS1 ATP2C1 IRS1 GTF3C4 MED17 MAPK8 TYR SLC7A2 ADCY8 YBX3 UBE4B LEFTY1 CBLN1 RSF1 STX16 PAPSS2 CCT8 IFNA5 SAMD4A SMPD1 SMPD4 NPPB PLCB1 CHST7 CCR4 PPARGC1A PLA2G12A ENO3 S100A11 HADH ITGA4 KAT2A UBE2H TMPRSS6 FAU H4C1 GABRA6 CXCL12 DNM1 AVEN SH2D3A HMGA2 IRS2 BARD1 CEP57 MUTYH TAB3 CLIP1 PLA2G10 PLA2G4C F2 ERCC2 TOR1B NRXN3 CASP8AP2 PARD3 CAMK2A GATM TSPYL2 FBXW8 CLPP CXCL8 CLN3 PSEN2 NAIP COL6A1 CHRNA9 MYO7A USP14 ITGB4 SPG21 IL1R1 SLC20A1 MAGEE1 CLDN22 PGK1 LTA BCL3 GRIK1 SLC13A4 OAT BCAR1 ASF1A COLQ ECH1 NDFIP1 ATP6V1G1 TNFSF13 PIK3R2 YARS1 CDC25C MYD88 SLC2A4 CCL3L3 RPS6KB1 CTNNA1 FPGT UROD CNTN6 CLDN8 PSMD14 NOD2 SYK DSG2 IL7 PSEN1 PRSS2 FYN PIGY PDCD1LG2 TFPI LIMK1 PINK1 PSMD4 MTMR14 ATP2B3 DRD2 TAPBP RCBTB2 DTNA TGFA CHD1 BAK1 LSM3 GNB2 RAB7A FPR1 MMP12 H2AC19 OPA1 CLDN3 SUN2 EXOSC1 CENPF VWF CDC23 MAVS GFRA2 CYTH2 SHROOM2 IL1B RARG RASA4 C1D ARHGEF10L CD28 GNGT1 UBE2L3 RELA RPAIN CAPZA1 CEBPB PSMC6 PPOX BMPR1B B4GALT2 MAP2K1 CTTN MCM2 BNIP1 CYC1 H2BC12 CABLES2 GRB2 THBD MMP9 PSENEN WWP1 CHML CRKL CADM1 LST1 FGF8 STX10 ASNS PIP5K1B GCGR CCL2 ATXN1 PLP2 CYP2E1 OR10H1 CD160 TRAT1 BCL6 ADRB2 ATF4 MBD1 PEA15 KLHL7 KCNK3 PAK5 TUBA3C RNGTT PNPT1 MAML1 NEU4 POU4F1 SMC1A SLC7A11 BCL2L14 CYP4F3 COL18A1 MYO9B TIMP1 NUP88 MNAT1 NDUFB6 APC2 FUT9 CCR6 ADCY7 CAPN9 CDKN2B BTF3 GRM8 PEX1 MEF2A IGF1 ATG3 MRTFB CYP2W1 ATP2B2 HADHB STX1A STEAP2 NOS1 CALM2 SEMA4F TMED10 GCLM LYN CSPG5 CALR ETFB UBE2V1 CEBPG KCNMB3 UGT8 PSMC1 SCG5 GYPC SSTR1 PURA RNASE1 HK2 HES6 BRSK2 VEGFA NHERF4 TEP1 EIF3D MUSK APOC3 ERBB3 CKAP5 SURF1 FZD4 INHBB ALG6 ORC4 UBE2D1 CDKN1A ITGB1BP1 CDC26 RPS20 LGALS1 DAB2 GGA1 CDC16 SCGB1A1 CACNA1F CXCL3 ING2 EZH2 HNRNPD BPTF MED29 IKBKG NEK2 LILRB1 SNRPD2 NINL SLC26A9 GTF2I HDAC1 PLCE1 LPCAT4 RPL23 ELK3 FGD4 GSPT1 NEU3 TGFB1 BNIP3 LGALS3 DRD1 DLX6 CUL7 SDHC CDKN2A RTN4RL2 GRK3 ALOX12 ORC2 C2 JAK1 ASL RFT1 CX3CL1 PUM1 RRAGC DST MAP3K13 COMMD7 ZW10 UGT1A7 EED MAGED1 LIN52 TNNI3 PTPRH IRF6 PSMD2 COL17A1 ANKRD7 PKN1 ARHGEF11 GOSR2 TUBA1C ATRX C3AR1 COL9A1 PCK1 EPB41L3 FBXW11 KMT5B DDX11 DYNC1I2 CAVIN2 PPP1CC ITK CCND1 HDLBP SSRP1 CCL17 KCND2 ABCG5 KRT15 B3GALNT1 PIK3R1 USP9X H3C3 MCM3AP ING5 TSPOAP1 F11 KCNJ12 HSD11B2 HRAS DNAJB13 CGA FOXO3 RAB5A APOBEC3G PRP4K IRF9 FOSB H4C11 MED8 HLA-DRB4 CHRND CHST6 CDC37 NAT2 BCCIP COX6A2 CCL21 ASB13 PSMD3 GSS CHRNB4 PSMD13 CHMP5 HSPB1 CETN3 GNG10 SNRPG GJA1 EREG ENPP7 CTBP2 ITPR2 MAP2K7 HLA-DRB3 CHRNA3 KCNJ10 UGT1A8 H2AZ2 PIK3CG NIT1 DARS1 CLK3 RGCC CCL13 CERT1 FGF23 OR10Z1 CRHR1 TBL1X KIF4B ALYREF LDHA OCLN MT-ND2 S1PR2 TAS2R40 PLG MEFV COX6B1 MMUT SKIC2 PAICS CCL23 PSMA1 SCEL MAP7 MUC16 CTNS LLGL1 PRKCZ SHH ENG CHRNA4 RPL38 PDGFRB GSTM2 BCAM KCNH1 CD24 ASAH1 CRISPLD2 CRYAA SFN H3C7 AMTN BCL10 DDB1

Column: 41598_2018_25357_MOESM4_ESM.xlsx-Pathway_database-Unnamed_42
Caption: we queried the induced DE genes in the MSigDB database32. Nine of the top 1**5**  Supplementary table 5
Genes (794): MTMR2 PSMD14 TUFM H4C2 RPA4 ECM1 ATP2B3 ESRRG GNA12 PRSS36 PSMD7 CAPZA2 TNFRSF8 CACNA1G CNN2 MAP3K13 FXYD2 CDC27 PSMC1 MC3R CCR1 NCKIPSD KCNK4 PLA2G12A PIN4 PEX3 NR4A3 NFKB2 CD3D THY1 RPS6KB2 TYRP1 CCND1 CLDN5 PRKACA CANX FLT3 F2 HDAC7 IFNA6 RAB5C PSMA2 RAB9A CLN6 PCBP4 BDKRB1 MAPK3 CLCF1 G6PD GPD2 BICD1 STK36 OR11A1 IRF7 KIF2C CSPG5 SLC7A5 CAPS CDC23 COX6B2 ORC3 SOAT2 WASL PREX1 PTPRJ PAPPA PSMB7 CYCS GJA1 ARHGEF12 PIM2 SLC2A2 CAMK2B LAMTOR5 GORASP1 PGM1 APBA1 CXCR6 LDB1 G3BP1 CALM1 NAE1 ESPL1 TBL1XR1 CCR3 FPR2 ARHGEF11 NAP1L4 CTNNB1 NMUR1 ATP6V1G2 CCL18 KRT16 CASR CBFB MGST3 TIMM44 MEF2C MAGOH JUN ENOX2 STUB1 BNIP3 MEFV GTPBP2 C5 CRYAB UGT8 PFKFB1 KRT17 HLA-DRB5 BEST1 RCC1 MFN2 TRIO BRCA1 LAMA4 CAND1 DST FOXP3 FOSL1 CORIN ITGA7 H2AC20 PRKCG GAB2 ANAPC11 DEFB132 TAS2R14 RAP1B NOS2 ITGB6 MTIF2 PSMC3 STAT5A NRP1 SCG5 OR10H2 KL GSTM3 UBE2D2 STAT3 CYP4F8 EGFR TNF ARID1A ARPC3 FOXF2 UGT1A4 APTX CLASP1 TUBA3C PFDN4 PARP1 HAO1 JAK1 MAPK14 E2F6 SNRPD3 PLXNA3 GHRH PSMD3 TNK2 NDUFA8 MCM7 BARD1 ITGB2 KCNA5 CCR2 MUC17 CDKN2B PLA2G2A POLR3B RPL39 GNAI2 PSMD5 PROC GALNT1 CHD3 LGALS9 UGT1A8 RORA CD3G RFC5 OXA1L CHRNA1 MLYCD TAMM41 IDH3G PSEN2 PIGO H4C12 PLCB2 PLCG1 LY86 PRKAR2A L1CAM KCND3 FGF9 PML CSGALNACT2 TGFB1 CHKA CAMK4 CXCL8 PGD SLC35D1 SLC7A8 HMGB1 CLDN9 ASAH2 FIGLA USP15 ADAM30 FGD5 ALOX12 PMVK ARFGEF2 LAMA2 DNAJC6 PAFAH1B1 POLH MEF2A NUMA1 DNAJB2 PRKACB AGPS BAX ATP5PF ADCY8 PTPN21 ATP2B4 MAP3K7 CHM ALG12 CCL22 RAD51 MAN1A1 TTC1 ITPR3 EXOSC2 H1-6 CTCF MED20 CRHR2 CRHBP MAP4K5 FXN PADI3 CASP9 PRKCB KIR2DL2 GART BATF3 BUD31 CD14 CHRNA4 XCL1 LEFTY2 NCBP2 CEBPD WNT16 UAP1 MYC DYNC1LI2 CXCL9 ADRA2C IL3 CYP2F1 PSMD1 ARPP19 IL17A FUT7 RPA1 ZWINT SSTR2 PEDS1-UBE2V1 TNRC6A RETSAT COL8A2 CELF1 TIMM10 PIK3R1 PDSS1 E2F1 GTF3C5 UHRF2 BMI1 STX16 CLDN4 AMPH CRIM1 ATP6AP2 CX3CR1 BRSK2 GATAD2A CDK7 PCK2 PPT1 SMAD4 E2F2 APOE MAP3K11 FGF7 ASPA CLDN23 COPZ1 CDKN1C RASAL1 ABCG8 HDAC2 GRB10 DSG3 GSTZ1 PTPN1 CDC20 SAG TEP1 HK3 RFC2 ASB7 CENPU EID1 MTSS1 KRTCAP2 PSMA7 SH2D3C DNM2 CFHR1 IFNAR1 NAA15 COL9A2 GLIS3 GCLC MCM3 EDNRA CCL3 CHD1 NCOA3 H3C8 NFKB1 COLEC12 CCL4 ALG8 MAP2K7 CDC26 HADHA ELANE SLC7A4 CHRNB2 HIF1A LSM6 FOXD3 SGK1 VAV1 NIN UBE2K CD9 CLCNKB SHC1 KMT5C ELF4 KCNMB4 IMPDH2 CD40LG NUCLEOLIN NRAS PSMC4 GNG11 CALM3 SH3BGR CDK4 NUP50 DZIP3 NMBR EIF2B2 APEX1 COX6B1 RPL12 C3 YARS1 PDPK1 TGFBR1 ACOT9 CASP3 NF1 IL1RAP CYBB H3C3 ANG SHH PSMB1 ACTN4 CLCN3 DGKE LPGAT1 LIG1 DRD2 CFD LIG4 PDGFB CILP EPGN NSMAF GLRA1 DMBX1 RHOH CYP39A1 ETFB COL9A1 GABRB1 KCNJ12 PDGFRB HSP90AA1 CRYZ MKRN3 CLP1 IL4 BCL2 SDHD SOCS5 OPRD1 COL6A2 SOCS1 ING4 C5AR1 UROS F12 HGF CD300C CERK B3GALT2 GNG3 CTNNA1 AXIN1 TARDBP FZR1 H3C10 SNX9 SET RPL17 TIE1 H3C4 CHMP1A MMP13 CCL24 KAT2B SEPHS1 MNAT1 MAPK8IP1 NAGLU ORC5 INHA PTEN NTNG1 LGALS4 KCNJ15 RPS21 TSPYL2 ASNS GTF2A2 TAS2R41 KCNH2 CPSF1 MAPK9 HACD3 FGF3 DCTN2 ITGA5 PLAT MED30 EMD ODC1 U2AF1 SLC20A2 GPS2 APOBEC3F CSK SNX5 PIP5K1C CD209 RORB TNNT1 MDM2 MAPRE1 MBOAT2 RAF1 RIPK1 SLC22A3 HNRNPF BTK MED10 TNFAIP6 TMPRSS6 THBD PAK2 CRISPLD2 GPX1 MAP1S YARS2 COX18 MYO6 IL6 MUC5AC BAK1 ADORA1 CDC42BPA ATG4C CD276 CDC45 GAL3ST1 TLR1 SLC7A10 HSPA6 S100B NFX1 MAPK1 SFRP4 HMOX2 CYP4F2 PSMB8 SGK2 HSD17B4 ACVR2B AFAP1L2 MON2 CNTNAP1 UGT2B11 YWHAB SPACA3 HMGCS2 EIF3E DNALI1 TIMP2 PIK3C2A CBLC POLA1 DERL2 MDFI PLN GSK3A EIF1 CEP290 ASB15 PKMYT1 ITGAV PRKCA H2BC26 PSMD4 LDHAL6A MAP3K14 CTSS NTHL1 HSD3B1 LRIT1 PSMD9 BCL10 PIK3CB H4C5 MAP3K20 PPP2R5D SLC32A1 INPPL1 NDUFS1 FZD5 CDKN2A LY96 PPP3R2 PF4 CSGALNACT1 NUP214 GNB3 H2BC21 GEMIN4 SLC7A9 RPL41 SMPD2 CACNA1D F2R MAPK10 CCDC3 CA4 LCK MRPL32 AKT1 CHST10 CHRND NPM1 CXCL13 MBL2 ATP1A1 F3 ADCY9 KRR1 PLCG2 BTG1 UBE2N RAB7A EXT2 FLNA EPM2A CUZD1 TPR CHAF1B PRPF8 MT-ND3 PLD3 PRSS3 MAPK8 PSMB10 GNGT2 GMPS UCN2 DNM1L TSHB CHD2 UBE2L6 DDB2 RDH12 FGD1 ISG15 CFLAR SUPT16H BRD8 GNAI3 NPR1 GFI1 KIF25 GDA DGKD CDY1 CHP2 CALCA ARHGEF3 CD28 ATXN1 RNASE2 HELZ2 MAML2 HCN2 LSM4 TRIM23 INS RPL23A HSBP1 ERGIC1 EREG PDGFRL CFTR LYN SMURF2 DNM1 RAB5B PIGZ SLC19A3 CTNNA3 LIN54 ADRB3 RPA3 ATG7 COL4A3 ITGA1 MIP SPINK5 PSMD6 NKX2-5 SHROOM4 S100A6 GLI3 VEGFB CHRNE JAK2 PPP6C PRKN SLC9A1 SART1 CRLS1 NFATC4 CCR4 UBQLN3 FIS1 SLC11A1 LAX1 NEDD8 PSMC6 DET1 PSMD2 BCL6 TMED2 NDFIP1 YWHAQ CCKBR BLNK SLC2A6 MAPT DRD4 RPN1 CLN5 RHOB HSPA1B COASY KCNAB3 AZU1 CD81 INHBA WWP2 CHST12 SMC2 MECP2 RGS17 PLA2G12B NEU2 FUBP3 B4GALT3 PTPN4 GRB7 CHST7 KATNBL1 ALOX12B CREBZF FAU CHRNA5 IRS2 CDKN1B PRF1 PDE1A PIK3R2 LDHB SMAD3 H2BC13 CD24 SYNRG KCNH3 CHAF1A GSPT2 ATP2C1 ANXA2 TOB1 PSMC2 CCND2 SRSF1 TOR1A NDUFS7 PTCH1 RNGTT OXCT1 GNGT1 CREBBP CCL15 ERCC3 HCFC2 PEX26 SPHK1 DAPK2 DBNL HUS1 HGS ARHGDIG ENO1 CCR5 BNIP3L STEAP2 EIF3C IL2RB ARHGEF9 SMARCA1 BCLAF1 NUP93 CHMP6 MAP2K2 MADD STX2 CCM2 GSTP1 RPL23 GNG8 KCNS3 CCR7 CAVIN1 FECH PPARGC1A NDFIP2 RHOT1 GLIS1 ARID5B QSOX1 APLP2 ROBO4 H2AX EBI3 CXCL5 TUBA3D CAPN1 TBP

Column: 41598_2018_25357_MOESM4_ESM.xlsx-Pathway_database-Unnamed_43
Caption: we queried the induced DE genes in the MSigDB database32. Nine of the top 1**5**  Supplementary table 5
Genes (783): SLC7A9 HMGCR GSS KCNV1 IRAG2 BMP1 JAM2 APAF1 MACROH2A1 GNAI3 PLPP1 CXCL14 ATP2C1 ADAM8 PIGR CAPZB NTNG2 ITPR2 PSMA8 CLCN4 LGALS7 KIF2C PDSS2 IL3 GJA8 SOD1 GDA C5AR1 UBE2C CCR10 ODC1 MED23 NUP58 GSK3A EFEMP2 HSD3B7 INHA SLC9A2 CLTA PRPF18 TSC1 INCENP MUC19 LIN9 CUL1 S100B OPRK1 THEM4 JMJD7-PLA2G4B GJA1 EIF3D F5 CHST13 MBL2 IFNA7 SEMA3B GNAS YWHAZ SUMO1 BRIP1 MAPKAP1 SIAH1 NAP1L1 TIPIN PLCE1 NFKB1 CCL16 BARD1 BCLAF1 XCL2 C5 CTNNA2 BACE2 IP6K2 ELOB GNG12 PROS1 LY96 TAOK2 UCHL1 FOXN3 PSME1 SSTR1 PLA2G2C SRSF2 ANGPTL2 COL9A1 SCIN POLA2 SEPHS1 MED11 SLC2A7 LYPLA1 EXTL1 MLST8 SMPD4 MARK4 MYH10 RORB EIF1B CXCL2 CDKN2C TGFB1 PSENEN PTPN6 PNPLA8 TFF2 U2AF2 B3GNT5 ENPP7 RSF1 UBE2N H3C10 ILF3 DLG4 APBA2 PFAS H3C11 CD180 PTEN IMPDH1 LAMA5 SPINK5 GSTM4 MAPT MAP3K12 TNFAIP3 MAPKAPK2 HIF1A FOXD3 ASB16 MAPK11 KRAS STAT5B STX6 LSM5 EDNRB AURKAIP1 RASAL2 VHL DTX3L ENPP1 LDHC COPB1 TNFSF14 CDK1 STAT4 GNGT1 RPA1 TMLHE HUWE1 MT-CYB NMT1 PRKACA HCN4 ATP5PO WFS1 NEU4 CUZD1 DDIT3 RPS23 ATP6V1G3 MAPK8IP2 RHOT2 ETFDH LCK ADCY9 TUBA3D MCL1 SLIT2 ADGRV1 SLC23A1 NCAN MBTPS2 CXCL1 ALB H3-4 NRP1 NKX2-5 PDE1B PEX14 CLDN16 SLC2A4 RUNX1 RPA2 CAMKK1 EPN1 EGFR MTIF3 SMARCA2 ALG2 CD40LG ARFIP2 PRKACB OXSM RPN2 API5 GSK3B SFN SLC7A5 HMGA1 BRD7 KCNJ2 YBX3 FPR3 IRAK1 MC4R FUT8 RDH16 GML BNIPL PSMC3 IL31RA CEP57 SLC7A6 RNASE3 NEU3 CHRNA6 NEK6 CDC6 DMRT1 TNFSF13 CIDEA HLA-F SQSTM1 RPL3L GLIS3 BCL2 GLRA2 NPPA ARPC4 PRSS36 NDUFS2 CR2 CCL19 CCR8 CDKN1C PRKAR2B SCO2 NFKBIA LIG3 CD74 CPA1 MAP3K3 GABRB2 CYP17A1 F2R SLC34A1 ANGPTL3 CHRNB3 CDKN2A F2 TNF CCR3 KCNK5 NAA16 TNRC6B COLQ GNB1 BBC3 ATF1 PTPRN TNNT2 PABPC1 PIK3C2B ATG4D PTPRK ARHGEF2 RAPGEF3 PML NID2 FGF4 ARHGEF16 PIGK CCND3 USP16 ECM2 LYST PGF PLG GHRH IRF4 CKAP5 MAPK1 PSMD1 CFHR1 DFFA CARD14 COX6B2 NDUFS8 DAPK1 LDHAL6B PRKCQ CIAO1 DGKD UBB BSCL2 PSMA3 TLR2 CHRNE MAP2K1 CDK5 VCP CCL4 RNMT BMP2 KCNH4 IFNAR2 PSEN1 CCDC88A RPL18 GRB2 B4GALT4 NDUFS4 CGB5 PLCB1 UGGT1 JUN C8A TMED10 CACNA1H CTBP1 ACOX3 LITAF CACNA1E UMPS DNASE2 TP53BP2 RPL23A SCARA3 ATF4 NMUR1 RAB9A TERT COL9A3 TIMM50 NDUFA9 VAV1 MAP3K1 NHERF2 PIK3R3 PLAGL1 ITGA10 RAMP2 FST CHEK2 FGD2 FGD6 HAO2 RASA1 MALT1 ERGIC2 SLC30A3 EREG DOP1A ADRM1 ACVRL1 GEMIN5 ATP4A ASNS KLB MAN1A2 GPS1 CYFIP1 CCND2 IL5 BLZF1 CHD3 NAPA CLDN6 SLC12A1 CXCL8 RPS16 SOCS2 HLA-E DNM1L TMPRSS6 NDC80 ERCC4 HDAC8 PSMD5 CHRNA10 GFI1B H2BC14 MT-ND4 CHST8 CECR2 RNH1 E2F3 CXCL6 KRT2 CCL23 DLG1 GBP1 MRPL10 PSMA1 PCYT1B UGT1A5 CDC42BPA HDGF CDC42BPB SMAD3 GLI2 IGHMBP2 NRP2 DSP F2RL2 MBIP PGM2 OCA2 UCN COL17A1 CDY2B LDB2 HERC1 KCNJ14 EIF2A CRISP3 SNX9 AGAP2 SPTLC1 PTBP1 CYP4F3 CYP2J2 HDC PSMD4 CDK6 CUX1 ARNT2 FZD6 NASP PLA2G12B SULT1A1 GATM NFKB2 PRKCD PABPC4 SUPT4H1 CD151 EIF2B3 DOCK4 TAS2R42 CCL5 MAPK10 KCNB2 ATP6V1B1 EXOSC3 LPAR2 CDC23 ATP2B4 PSMD3 GTPBP4 RAF1 GRK1 CCR4 JAG2 MEF2C MGLL SYT1 SH2D3A OGG1 GTF2B PITRM1 LSM7 PSMC2 PEX6 GALNT1 KRT17 DGKG EID1 TIMP1 CBX4 CHUK FAF1 SH3BGRL IL2RG H2AX CHAF1B CCR6 FGF8 KNTC1 NPLOC4 XYLT1 GALK1 PADI4 H4C13 FLT3LG PAPPA2 RPA4 CBL EPHB4 B3GALT4 CLDN14 ITGB7 SIX3 GPX1 H3C1 TNXB MAML3 MFN2 ITGA6 PSMB9 OR11G2 ASB8 GAA PSMD2 GNGT2 ARHGAP35 CCN2 H2BC21 DHPS PSMB2 BDKRB2 CRHR1 CD28 S100P CPSF3 NME1 PSMC5 SERINC1 NFX1 TAS2R16 HSPA8 FRAT1 CSNK1D NUDT21 PTPN5 UBE2L3 PIK3R2 NMUR2 PSMB10 HRAS ASRGL1 ARHGEF4 POMC EPC1 CD2AP TNFRSF14 KCNN2 XPO7 GALNT2 PCM1 DYNC2H1 TNFSF15 CALM2 LAMA1 NEFL NF1 PLCB3 RER1 GHRHR CAV1 CHST11 NPM1 RND1 XCL1 OPHN1 DARS1 JAK2 BTG2 CLDN5 CHD2 BECN1 ORC6 KIR2DL3 PNLIP MCF2 ARHGEF11 SH3D19 PRKRA CCL11 ARHGEF17 NDFIP2 MSN PLA2G1B EXTL2 P3H4 PPT1 GCLM METTL3 MEIS2 HADHB TUBA3E PRKCG MTMR3 RAB5C TLE1 SERGEF CCL25 RPTOR PGLS PTK7 HSP90AB1 CXCR2 PKP1 TPPP FGF5 RAD9A CBLB PTPN22 DAD1 MYO6 CSPG5 CHD4 CLASP2 HESX1 SLC16A1 ESAM CNP MAP2K5 GABARAP SNRPD3 PITPNB SCRN1 EVPL OTC BCL10 HDAC10 LARGE1 GEMIN2 STAG3 CASP10 ANOS1 CCR5 PIK3C2A GABPA MED31 CDC42EP2 PSMD6 ITGA8 RFC3 COL6A3 HEXIM1 PSMC4 CAMK2D CYB5R4 KCNF1 CACNA1A EIF3F IRS4 SPHK1 CD36 ALK RIPK2 PRPH AZU1 NUP54 SP1 UGT1A9 CSPG4 CHAF1A FH STX18 CYP7B1 DAPK3 CCL4L1 MAFB H4C6 VWF COTL1 UBE2M UGDH ADORA2A ALOX15 H3C4 BID ATP2A2 PNKP AGT PHB1 ILK CCS NOS3 DCTN3 CALY SMAD4 CLDN3 IRF8 MMP14 SIRT1 SRSF11 DUSP3 DNAJB4 CFHR3 MID1 SAFB ORC4 COX6C PIK3CA GTF2H1 DTNA ALOX12B COL1A1 CALML3 APOBEC3G DEFB134 GNA13 MAPK3 CEBPG RORA POLR3C DLC1 SCG5 FGFR1 POLR2A FOXH1 HSD17B6 ADRB1 KTN1 CYP3A4 PIK3CD KCNH3 NUP50 HNRNPD YES1 OFD1 TIMM13 SNRPF BTK H4C14 ATP6V0A4 PSMB8 MYO5B PSMD10 SLC22A11 BUD23 VEGFC MDM4 GNB4 COL9A2 CSNK1G2 URI1 BCL2A1 CERT1 MSTO1 PMM2 H4C3 PLXNB1 PSMD8 RPL5 CD3E TRIM27 YARS2 SFTPD MPV17 PIGS OR10H3 JUNB UGT2B15 WNT2 CTNND1 INHBA ATRX OXCT2 ELF3 CLCA1 HNRNPH1 FOXE3 KEL UBE2D3 CRKL ELL2 MCM7 DRD3 MRAS H3C6 SLC7A11 CHST15 TIMM10 ANAPC4 RGS19 PSMD7 CFTR KCNA6 APOBEC3F CAPN2 PPP1R9B ACY1 MBOAT7 ITGAX TAPBP CHST2 CD3G

Column: 41598_2018_25357_MOESM4_ESM.xlsx-Pathway_database-Unnamed_44
Caption: we queried the induced DE genes in the MSigDB database32. Nine of the top 1**5**  Supplementary table 5
Genes (773): SATB1 SPRTN FOXL2 DCT PNPLA3 CIT NPC1 B3GALNT1 ITGA9 SMAD7 GSTM5 ROR1 TYRO3 CTSA SDHA H4C15 NOD1 SOD2 IFNB1 CACNA1C ARHGEF17 CCL24 GIPR SLIT1 ARPC5 F7 STUB1 BECN1 ASGR2 ETF1 CYP1B1 RPA2 MPV17L ADCYAP1R1 CEBPZ BCL2A1 NDUFV1 HMGN1 ING4 APOBEC3F SVOP PDPN GSPT1 DAXX MAL CYFIP2 DAZ2 NFKBIE IL3RA FBN1 RASGRP3 PNLIP MRPL12 PREX1 CCNT1 CD74 CHD3 HERC2 FRAT2 DDOST COL1A2 CALCA LYPLA2 TNF APOBEC3G NPC2 POLR2B PEX7 NRP2 CHD4 H3C12 MC5R CDC27 KCNH4 LPL JUN RPL18A MAP3K2 PABPN1 PNKP EPB41 MAP2K1 PHKA1 PIK3C2G DYNLL1 SPTLC2 CEP43 SLC16A3 CPA2 EPM2A KIR2DL4 BARD1 PSMC3 STX4 EZR CCL17 SRSF2 CGB8 SLC12A2 RTN1 PTPRN2 NF2 HNRNPH2 PIN4 TNRC6C NDUFS3 PIK3CG AMPH ADAM10 PSMC1 APOA1 INTS11 ERCC6L NFKBIA PLA2G2A PSMD5 MAP2K3 PF4 UBE2D1 SERINC2 GALNT3 GABRB3 PTP4A2 CRIPTO LGALS8 NPM1 PAFAH1B1 MDM2 IMPDH2 MAPKAPK3 ANAPC5 SOCS1 KCNJ10 FLNA EGLN2 FSHR ARHGEF2 SNRPG GTF2H1 NSD2 CXCR4 CEL BCL3 USP2 SLC9A3 FOXE1 OPLAH ITGB1 NAA50 MAML1 NEU4 CCL16 BCAR1 PCNT TIMM17A FYN CHRNB4 ACP6 CDK2 YWHAZ PLCH1 CHAF1B EPC1 GMPR KRT2 MED24 PRKD3 COX6C LARGE1 DNM1 CLDN6 NEK6 TGFBR1 SIRT2 OPTN SNRPE CCR7 CDKN2D SLC7A8 IL6 GHRL PEPD H2BC15 MAP3K13 CHKA PRPF31 UGT2A1 ATP5IF1 RPL6 ELOA ATP2C1 HDAC4 CREB1 RPL4 CDYL CYTL1 INS ARHGEF6 CSF1R PCNA HLCS CST3 RAB11A ERAP1 RAB26 SEMA4F CTNNA3 HSP90AA1 CCL26 HOXA10 RHOT1 HLA-F IL4 LDHB GP1BA CSGALNACT1 SH3BP2 SHH PTPRB BCL2L1 AMFR ITGB8 GSK3B DOP1B MED4 MAPK3 CRB3 COG2 CLCA2 KCNJ3 SMAD1 PRKDC MED12 MAP2K2 BRD8 PTGDS GNG13 FGFR2 OPHN1 POLD1 GNAZ DUSP4 GPS2 HFE KCNK6 SH3GL2 UTS2 CD320 ATP4A MAPK7 ROBO4 CFP RPS24 CCL7 UBE2V1 FOXF1 CXCL9 CYP4F8 MPHOSPH6 PIK3R1 CITED2 TRIB3 CCNE2 HEXIM2 PNLIPRP1 CHST12 CHST14 IDH3B PHB2 NRTN PROC EIF3G UBE3C MAX EID2 RELA DNAJB5 ITSN1 DOCK1 PTPRC SUPT5H CCKAR TAOK3 EPS15 MTMR7 PAIP1 LTB PRKACA ODAM CHST9 PCYT2 SERPINB13 REV3L VWF PSMC5 CCR4 RNPS1 CDC25A PTEN SMAD4 TMPRSS6 H3C7 PRDX5 NMT2 ELF1 CCR9 CADM1 CD81 BCL2 ELP2 JAM3 P4HA1 KCNC1 DEGS1 WWP1 NMUR2 PABPC4 INHBA CD33 FBP1 IFI30 NPM2 POLR3D COL6A6 CLP1 GJB1 HGD CALR DGKH KRAS WNT2B CRISPLD2 CHAT MYO9B CDC42BPB TOMM22 MARK4 ATP7A EIF2B2 GABBR2 DTNBP1 CIDEA VCAN THY1 FOXP3 SLC7A2 BUD31 CCR8 CACNA1S SSTR2 CYP2R1 TMSB4Y GALNT2 DMBT1 H4C16 SERPINE1 B3GALT5 ANGPTL3 NCOA6 GOLT1B GEMIN4 DZIP3 PSMB9 H3C2 CROCC CAP1 PRDX3 PSME1 GTF2E1 GSN ASB17 MYH9 KAT5 DNAJB6 CARM1 H3C6 CDKN2B H4C14 DAPK2 PSMD11 HDAC9 MUC2 BMP6 VAV3 HSPA1B PSME2 SLC22A6 MRAS HIF1A CCR5 SIK1 PIK3CB DRD1 TFF3 COL9A2 RAMP3 TNPO1 ITGB3BP TRAF6 EGFR PSMA2 HEXIM1 UBE2E1 GRB7 RPA3 F2RL1 F11R FOXO1 DGKD CSNK1E CHEK2 NDST1 CRK LSM6 ALOX15B EXOSC7 PRKCG PSMD9 ATP6V1H CLN6 PSMD8 DSC1 UNC5C UHRF2 PSMA4 ERGIC3 DDX54 PLA2G2D ATP6V1B1 JUND FGFR3 PSMB3 GRPEL1 CLDN7 PIK3CA NCBP1 MARCKS CHST4 CASP3 SLC7A6 BMP2 MAP3K4 TOR1A MTOR FH CCND3 KCNV2 MACROH2A2 MAP3K7 NFKBIB SERTAD1 MAN1B1 CHRNA4 DFFB STX7 MIA3 COPB2 CHRNA7 BMAL1 HSPA2 PLXNB3 PTPN3 PPARGC1A RDH5 MAPK8IP3 IGF1 LTBR PSMC4 CCP110 CCKBR APBA1 PRKACG LPAR2 CLDN4 PLA2G1B CDKN2A CD36 WIPI1 LMAN1 RPL13 NUDT21 IRAK1 HPCAL4 CBLC CDC42EP5 GNAQ CLASP1 ALKBH1 SRSF6 SLC23A2 ATG9A DRD4 ORC5 PSMD3 PTCRA ATP4B ELK3 IRAK2 PTPRM RGS20 XPA RABEP1 KCNJ15 PDF PCCA PPP2CA ALG5 COX10 NDUFAB1 NFKB2 CDK5R1 DYNC2LI1 ARHGEF10L JAG2 GBP2 CPNE3 ROBO1 IFNGR1 SCAF11 GRAP CCR6 SCG2 CDC42BPA IRAG2 HPGD SLC2A8 SUV39H1 NEFL B4GALT5 GLI1 KNTC1 PARG CCL27 EIF2A BRAP CACNA1F RNASE6 KLK8 APLP1 AZU1 PIK3R5 NCAN SMG1 ING2 IDI1 ASB9 HERPUD1 B4GALNT1 NUP62 TSN PSMD6 PLCB2 MAPK12 ITGA7 TMED2 CTCF HLA-G SORT1 PGD EFEMP1 AURKA CDC7 UBE2D2 DYNLL2 HSP90B1 PTPN6 CCL4L2 PSMD7 AGER CALM3 GALT HOMER3 FGF9 ME1 ATF6 TRIM23 NAPG ARHGAP1 STK11 CALML5 PSMD10 TRIM24 KRT31 SET NDE1 NDEL1 EIF2AK2 CIRSR SH3BP5 ADRB2 DNAJA2 POLG2 PPARA MDFI GAD1 GNAS UGP2 CYP3A43 BTG3 PRPH2 ADAM11 BIRC5 PSMD4 CABP4 TUBGCP3 PIK3R3 BAD H3C11 GNGT2 PLCB4 NUP42 CDO1 ADAM9 BFAR SH2D3C STAT5A EIF3E SNU13 DDAH2 LST1 CD4 ATF4 PSEN2 H2AC18 ERCC5 KCNN3 CDH13 ATF7IP SIGIRR LAMB1 SLC34A2 MT-ND4L SGMS1 FGF5 INO80 FUT9 H4C4 MIS12 CAMK4 TAF10 SULT1A2 IFNA8 RAPGEF4 XCL2 LPAR3 MOAP1 PIGT CDC37 GEMIN6 CUZD1 THG1L CUL2 MDGA1 STAB1 ITPR3 NME1-NME2 GNB5 BMP10 OR10H4 UPF3B CSH2 LTBP1 SPRR2A DCN FGD4 PSMB1 CYP1A1 CLCNKA MMP15 MYD88 MNT TUBA4A PPM1G CD72 PPT1 HDAC10 CASP7 TGFB2 CHMP1A CNN2 CLTB PERP RPS27A TAS2R43 SORBS2 ATP6V0E1 HBEGF CD3G IKBKB CTBP2 DDX25 TIMM13 FAM156A PPARD LAT EXOSC4 UBE2L6 ITGA11 UGT2B17 RNF14 PRKACB ANKRD27 ST6GAL1 PSMC6 TAP1 RPS17 MAD2L1 TGFB1 KCNB2 TRIAP1 LYN CCL2 TLE2 BCL2L10 EYA2 TNFRSF18 CCR2 ADORA2B FZD7 IRF9 OPRM1 MGLL NR0B2 MICA CDK7 RARB APPBP2 COL9A3 ORAI1 RPS6KA1 KCNG1 TPM1 CLDN16 CXCL10 OR14A16 RORC GCSH NUP54 RFC4 SLC30A4 CECR2 GAPDHS KCNIP2 H4C8 NASP CDC42BPG GLRB PSMB2 UGT1A6 CTDNEP1 EIF2B4 MAGT1 CXCL16 WAS SMARCA4 ARID4A H2AZ1 DMRT2 MIPEP DEFB135 PLCG1 MTX2 PLEC SENP2 SOS1 AKR1B1 GPR37 SCYL3 GRM6 HSPB1 SYTL4 CDKN1A DMPK
